Paper: PMC10740825
Gene lists read by software from the paper's tables and supplementary files (Rummagene). Names were converted to human gene symbols, whatever the organism studied; row order is not kept.

Column: audiolres-13-00083.nxml--Gene_Deafness_Form
Genes (17): CLRN1, GJB2, KCNE1, KCNQ1, LHFPL5, MSRB3, OTOF, PCDH15, PJVK, SLC17A8, SLC26A4, STRC, SYNE4, TMC1, USH1C, USH1G, WHRN
